Paper: PMC8929478 (part 1 of 2)
Source: Rummagene, which extracts columns of genes from supplementary tables. Genes are given as human symbols even where the study used another organism, and not in the table's order.

Column: szab010_suppl_supplementary_table_s3.xlsx-markers_0_5-Unnamed_7
Caption: condition is listed in Supplementary Table S2. The highly and differentially expressed marker genes (**Supplementary Table S3**)  Click here for additional data file
Genes (1538): VSTM2A, TGFB1, MET, BASP1, PPP2R2B, SKA3, GUCA1C, CTH, DUSP2, PTH2, RRAS2, ANKS1B, MGST2, SKAP2, LIMA1, MFNG, UQCC2, BTBD8, TUBB4B, GATB, RAB32, WFDC2, AKAP12, BMP7, KIF14, DCLK1, FAM161A, HSD17B11, RTN4, PTGIS, HLA-DRB1, DDIT4, TTR, CYP1B1, SLC40A1, PRDM8, TUBA1C, LPAR6, ISYNA1, OSBPL1A, ANGPTL2, ENHO, BCL11A, GYPC, SHTN1, SPARC, PCDH7, LOXL3, SOX2, MOXD1, GNGT2, LOXL2, GRN, AOC3, DUSP6, REEP5, NCOR2, SDCBP, BEST1, CDK1, ABRACL, LXN, ACP5, SEZ6L, CKAP2L, MAL, HEY2, KRT18, CLDN5, C1R, HMMR, RS1, SCG5, SGO2, ATP1A1, RETREG1, IMPG2, PLEKHB1, SLC1A7, MAP1LC3A, PLA2G5, DTL, EBF1, CFAP144, CARHSP1, ANKRD37, PLAGL1, ENO2, TSPAN12, TROAP, TMSB4X, CRMP1, RGS10, BACE2, EFNB3, LMO3, COL8A1, SERPINE1, HLA-E, NOG, GPX8, STRA6, MAB21L2, ODAD3, KLHDC8A, CHADL, MAP1B, NRN1, NFIA, RTKN2, RCVRN, NECAB2, ADORA2B, CLDN3, THBS1, STX3, CDCA7L, TAGLN, MEST, MTHFD2, HOXC4, MFGE8, DLGAP5, SERPING1, VOPP1, TMEFF2, CDC42EP1, CLIC6, SYT1, CBLN1, SCG3, ITGB8, PBK, SLC1A3, SLIT2, IFITM2, CRX, THBS2, RCAN1, LRRN3, BUB1, CCNA1, ATF5, ITIH5, ZMYND10, RFX4, DPF1, SLC1A2, SYNPR, HLA-A, AK5, BAMBI, CALD1, AGPAT2, TK1, METRN, RCOR2, MYO10, RCN3, GMPR, PARD3, HOXD8, FOXC1, TGFB1I1, VIPR2, SGK1, HSBP1L1, HOXA5, CSTB, SNCG, AOC2, ISOC1, CHST11, SERPINF1, BRCA2, SLC32A1, AKR1C1, CHL1, ELAVL2, GAD1, DHFR, FBN1, PCSK1N, RAB41, PGM2L1, HERPUD1, FZD5, CENPU, CIB1, SPC25, TMEM191B, HGF, ZNF804A, MCUB, SAT1, NSG1, PRR11, FTL, SOX4, IFITM1, BCAN, TNFSF10, H1-0, ADAMTS1, IGSF21, ARL4C, MYLK, H2AC12, GNG13, NME1, ANXA11, LIX1, ASNS, ID1, HSPB1, KIF9, RPRML, SEMA6A, NUSAP1, MYB, NEUROD4, HEG1, STK24, TF, CAPN6, PCBP4, MYO3B, ATP2B4, HILPDA, TFAP2A, OAF, ARHGAP11A, CLUL1, SDF2L1, HIC1, SERPINH1, GGCT, IFI27, ARMC3, PROS1, S100A10, GPM6B, TPM1, REXO2, MGLL, ANXA2, NKAIN4, DEPDC1, TACC1, MT1X, MLXIP, DLL1, CST3, SMOC1, CCN1, EDNRB, OLFML2B, PRRX1, VEGFA, COXFA4L2, CAST, MSX1, RIMS2, ARF4, TFAP2E, CLRN1, SERPINE2, P4HA2, MT-CO1, CD9, TSPAN4, DMBX1, COL12A1, SULF2, NANOS1, CA10, BCAT1, EFNA5, IGFBP3, FAM181A, HOXB9, PPIL6, LIPE, MDK, TM7SF2, BGN, FGFR1, JUNB, CXCR4, LAMA4, FAT1, CRACR2B, LGALSL, SFRP1, CDH6, TPBG, GSN, PRDM1, ZIC1, UGCG, MPP4, TSC22D4, COL4A2, DYNC1I1, NSG2, CYSTM1, ASF1B, SQSTM1, PTF1A, EGR1, VSX2, ACTA2, CLXN, GSTO1, TMEM196, MND1, DNAJC3, ANGPTL1, ZIC4, PLSCR1, CHGA, FOSB, CTSA, MRPS6, WWC1, MLC1, SMOC2, SPNS2, APOLD1, DIAPH3, IMPG1, SMIM3, RGS16, H1-5, BHLHE41, CRTAC1, SALL1, ACAT2, CNN1, FOXM1, KISS1R, PFN1, G0S2, CHST2, SPA17, CAVIN1, NEDD4L, TIMP3, EMP1, CHGB, FABP7, KCNK1, UNC119, CRYAB, RAB13, SERPINB6, CPXM1, ITM2A, SLC12A2, COMT, IQGAP2, NGFR, PTGR1, MT-ND3, RAMP1, INSIG1, BCAM, CDIP1, PPP1R1A, DCX, PCDH17, KIF15, SERTAD1, E2F8, IFI6, INSM1, GPR160, KIF5A, DAPL1, AMIGO2, CTSH, ABHD2, TFAP2B, PIEZO2, RBP1, MYADM, CYP27A1, TACC3, MGP, SOX9, POLE4, SPAG1, NR2E3, SLITRK2, TSKU, SPMIP6, CBR1, P4HA1, CKS2, TNFRSF1A, PARPBP, SH2D4A, NPVF, PCDH9, HES6, CPXM2, DST, CA2, ASS1, MAFF, C11orf96, EGFL7, SNTG1, APOC1, PLD4, AGT, PAX2, CXCL12, ISG15, PPP1R14A, MYH9, NFIB, TSC22D1, ID2, LHFPL6, COL6A1, PHLDA3, GPC3, NR4A2, PCP2, SOD2, SLC16A14, IMPA2, LRRC3B, SYT4, TKT, CPNE8, RGS9, THY1, TSPAN13, DNAJB1, TEKT1, LTBP3, AIPL1, GNAT1, TAFA4, NR2F2, CLMB, SPON1, KCNMA1, ZWINT, DLC1, RLBP1, DCT, NR4A1, TPM2, ADAMTS19, CMTM5, S100A4, ATP1A3, LUZP2, ETV5, ISL1, GAD2, MT3, NXNL1, KIF2A, WLS, UCHL1, LMO4, HRC, CLDN11, TUBA1B, ENPP2, MDFIC, EDIL3, HLA-C, ANKRD45, PTGDS, NOL3, HTRA1, NFKBIZ, HOXB4, KNL1, FAM107A, SOX7, SLC29A4, KLF10, KIF22, B4GALNT1, PMAIP1, CDC25B, KRT8, GNG12, SPRY1, ATP1A2, RRBP1, FLRT3, PITPNA, PERP, SMC2, PIERCE1, UACA, DLL4, SLC16A3, CFAP276, KDELR3, COL21A1, PDE6A, CTSD, BTBD17, ATAD2, FLNC, TNC, UBB, ONECUT1, AURKA, NES, COL2A1, FADS1, PTX3, IFITM3, ID3, PPP1R15A, GFAP, ST18, GALNT10, KLHL8, FEZF2, VASN, DBI, ALDH1A3, KIF19, ID4, VXN, TES, SHD, GAS6, TMEM38A, LY6H, MGARP, CA12, VTN, SPRY2, LHX3, HSPA6, SCN1A, SEMA3C, IGFBP5, FADS3, CHRNA3, UBE2T, LYN, FEZ1, NEUROD2, COL11A1, DKK3, DIO2, ERBB4, RGMB, CRABP2, NDC80, CRYM, GAP43, TUBA1A, COL6A3, TMEM47, COL9A2, HOPX, NCAN, CTSL, FJX1, TGIF1, BHLHE22, PDC, DPP10, SYCE1L, IGFBP6, MT2A, CABP5, SPINK4, SERINC2, QPRT, GNG11, MSMO1, TSPAN10, SLC7A8, MID1IP1, RAB34, DNER, IER2, PROM1, PMEL, WFDC1, LCA5, PLPP5, TMEM132A, KIF18A, PRSS33, TCF4, CPAMD8, RHOBTB3, PPP1R1B, ABI3BP, CCNO, ITGAV, MEIS2, DRAXIN, STC2, LAYN, ALCAM, TMEM215, EGR3, PLCXD3, HOXB3, SEMA5A, FAM114A1, RP1, FN1, JUN, DLK1, ECT2, PLAC9, CELF4, EGR2, CHST7, CFAP90, SMC6, DIPK1C, TPD52L1, F3, SLC1A5, LGALS3BP, SDC3, CYBA, CCN2, ELAVL4, CTHRC1, CLDN10, GUK1, C1QTNF4, EIF4EBP1, CDK6, RHOC, ELN, VSNL1, TPRN, COL6A2, NEK2, NLRP1, GAS1, LIPG, CDC6, PCARE, ARC, CCND1, S100A13, MT-ND5, ECEL1, LMOD1, CPLX2, CCDC13, GEM, TMEM158, CRISPLD1, ARID5B, SPC24, TTN, CCND2, EGFR, CD55, HPCA, KIF23, CENPH, HELLS, NFKBIA, TUBB2B, CNGB1, BAALC, NR2F1, WIF1, TAGLN2, PCLAF, SPP1, ONECUT2, DRC12, NOVA1, HOXB2, MAF, DHCR7, ITM2B, ENC1, TMEM91, NHERF1, SYNPO, NCAPG, EFR3B, PCOLCE2, PGRMC2, CFAP126, CMBL, TMEM232, ADGRG1, SPOCK2, CENPE, SAMD11, AQP1, STMN4, PLAT, BIRC7, CA9, TLE4, CEP55, MRC2, PALMD, OLFM1, DTYMK, SELENOM, DOK5, CD151, GOLIM4, NEUROG1, GDF15, UBAP1L, SPAG4, RASGRF1, CAPS, HES1, GPR143, RBPMS, CFAP210, CIMAP1B, UBE2S, CNN3, SVIL, SDC2, B2M, RCAN2, FBXW7, NPTX1, TYMS, PAX6, FANCI, SELENOP, SSPN, TAC1, KCNV2, PDE6H, HSPA8, APC, GADD45A, PLIN2, PIMREG, FSTL5, RASSF9, GUCA1A, SKAP1, AANAT, RBP4, PRDX1, RAB3B, CPM, RRM2, NRP1, INA, CPVL, SPX, MYL12A, PSRC1, CKAP2, PARM1, SERF2, PDPN, KDR, CCDC80, LRRC9, PLBD1, CA14, IER5L, CDCA3, SIX1, ABCC5, MYBL1, FOSL2, MEGF10, ARL4A, TECR, GLIS3, FBXO5, COL1A2, MXRA8, LHX1, PLK1, AFAP1L2, ECHDC2, NUPR1, COL1A1, CHN1, MYBL2, PIP4P2, MT1G, PMP22, SLC16A1, C1QL4, TSHZ2, NUF2, CRYBG3, CENPA, S100A2, VIM, CCNB2, RSPH1, H1-2, PCLO, GRID2, KCNIP4, C7, ARMC9, GRIA4, CNKSR3, EPCIP, COLEC12, SEZ6L2, SLC2A3, SLC5A3, STC1, RGS2, SOD3, MKI67, LNP1, CDCA8, MXD3, NEUROG2, PYGL, LAMP5, KNSTRN, SLC7A5, REC8, HSD17B2, PLP2, SYNPO2, ATP6V0E1, CDKN1A, CHD5, ANXA4, TBX3, GADD45B, CLDN1, NKAIN3, GPR37, CLU, PPIC, SLC38A5, OLIG2, CLDN19, SLC2A12, CCDC170, CDC42EP4, CD24, PON2, RGS5, C1QL1, PSAT1, MAPT, NNAT, FAM43A, AHNAK, HOXB6, MCM4, LRRC39, SRPRB, CXCL3, STXBP6, PRSS56, GNGT1, PTK2B, ZEB2, TMSB15A, SAMSN1, SLC25A4, RALYL, BMPR1B, ZNF503, PTN, RABL3, S100B, RARRES2, EFEMP1, TMSB10, UBALD1, COTL1, LITAF, GSG1, GATA2, LUM, CFAP221, LY6E, GNAT2, HJURP, PPP1R14C, FOS, TMOD1, ATP1B1, GPX3, FHL2, BMP2, CNTNAP2, CDCA2, DYDC2, LGALS1, COL15A1, DAAM2, FGF12, TXN, SH3BP5, BEX1, E2F1, CD44, NDNF, SLMAP, SNCA, MEF2C, FAM181B, ANKRD33B, CPNE4, SOCS3, PLPP3, SST, IGFBP7, LGALS3, DUSP5, SLC24A2, MICA, KLHL5, DEPDC1B, NEFL, DDIT3, FSTL1, KIF4A, ATF3, FABP5, OLFM3, SLC3A2, TAGLN3, QDPR, BHLHE40, RPRM, RRAS, HSF4, HEY1, PDLIM5, ASAH1, FTH1, NEUROD1, PRPH, PLAAT1, CSRP2, ELAVL3, FBLN5, VSTM2L, CCNB1, HES5, EVA1C, SULF1, DHRS3, WDR25, PHLDA1, KIF2C, NMB, FAM89A, LYPD1, TOP2A, BST2, LAPTM4A, PDGFRB, DNAI3, CTSC, FHIT, RPL22L1, KIF20A, MYT1L, PAMR1, ADSS1, MAD2L1, PRCD, CENPW, FAM111B, CDCA5, CLDN4, NDP, DSC2, DYNLT5, MLF1, CHST9, FXYD6, GADD45G, SLC15A3, PRPH2, FXYD5, CHPF, CSPG5, LOX, CABP2, CTSK, CNGA1, EMP2, CDT1, RAX2, ORC6, PGM5, CXCL14, RXRG, SNCB, GLIPR2, CALB1, LHX9, HSPA5, PACRG, CENPK, NR4A3, GCK, ANXA6, CIMAP3, PEG10, SPOCK1, CD63, H4C3, PRCP, S100A6, ALDOC, HOXA3, RUNX1T1, CC2D2A, TGFB2, CHSY3, PAK3, GLT8D2, ZFHX3, GPI, FXYD3, HOXC8, NRXN1, PLAAT4, A2M, ROM1, ANXA5, NINJ1, SH3BGRL3, SLIT1, BTG2, MATK, S100A11, VWA1, SLC24A5, CNGB3, HSPA1A, PRSS23, TNR, HSPE1, FLRT2, SSTR2, DRC1, EMX1, ZNF385D, RBMS1, ANK3, STAC2, LRRC17, OBSL1, ARHGAP29, GNAO1, SEMA3B, FOXJ1, MORN5, CCDC34, PHGDH, NTRK2, CETN2, FKBP10, C1S, BTG3, CADPS, TFPI2, TTC9B, SLC2A1, PPIF, AIF1L, CNTN4, VGF, ARHGAP18, FERMT3, KCNB2, GPR85, XRCC4, TPM4, MMP2, JPT1, PLXNA2, PODXL, GJA1, DOK6, FBLN1, CEBPB, CENPM, NRL, IRX6, SLC4A2, MITF, KCTD12, CREB5, RPGR, LRATD1, NUDT16L1, UNC5B, ISL2, ESPN, FCGRT, STRIP2, LMO1, PPP4R4, CRABP1, FXYD2, EGLN3, CTNNAL1, GCHFR, CHCHD10, HMOX1, NBL1, ANGPT1, ITGA6, GRM6, KCNK3, ASCL1, H1-3, GSTP1, FILIP1L, LMNA, SCG2, EMX2, HACD1, ESCO2, BUB1B, SLC25A39, CLIC1, NDRG1, MAP2, JAM2, ZFHX4, DEPP1, PRELP, ARL4D, CD99, RORB, LRRIQ1, FXYD1, PPP1R42, SNX10, PRC1, WNT2B, CALY, PTTG1, KIFC1, RND3, HOXB8, PCP4, SGO1, MAK, ASCL2, ANK2, NR0B1, AGL, VSX1, RGMA, SLC17A7, EPCAM, CPLX3, CP, NHLH1, PDLIM1, PRDX6, OSR2, HOMER3, DCBLD2, SERPINI1, TMEM176B, PRDM13, SCRT2, FGF7, OPRK1, POU2F2, DNAJC1, PTPRN, SFRP2, ITM2C, HSPB6, THSD7A, BIRC5, CTSB, RNF180, HMGB2, CLEC18B, ARL6IP1, IDI1, SLCO3A1, MRLN, TSPAN2, IL11RA, ARR3, EPAS1, MIS18BP1, ST3GAL4, EMP3, APOE, SCD, KLF6, E2F7, SLC6A6, TWIST1, SPATS2L, CCBE1, MT1F, MAP3K19, SNAP25, NRP2, MYL4, GUCA1B, XBP1, OTX2, RDH10, PCOLCE, ERICH5, PLCG2, KPNA2, TNNT1, TGFBR3L, TUBA4A, TCEAL7, PCDH8, NXPH4, CSRP1, TNFRSF12A, PRKCB, IRF1, COL9A1, VCAN, LRATD2, SLC24A4, C12orf75, RD3, CDO1, RELN, BEST3, MT-CO3, RDH12, TPD52, MAN2A1, UBE2C, COL3A1, DSP, AQP4, TMEM98, DMKN, RASD1, MTTP, SGK3, LMO2, ELOVL4, DUSP1, RAX, ADAMTS18, CKB, AKR1C2, MOB3B, IFI16, PKIB, PHACTR2, PDLIM3, LGMN, CENPN, CITED2, HOXB5, TIMP2, AURKB, NTM, ZFP36L1, ZFP36L2, CCDC146, LDHB, NEGR1, MAP3K20, CKS1B, TC2N, MCAM, FBLN2, ASPM, CENPF, RAB27A, ATP2B1, LAMB1, TNFRSF11B, IGFBP4, SYP, LOXL1, CDKN2C, TSPO, PLK2, SLN, LBH, HOXB7, DNAAF1, GNB3, GULP1, GNG3, TRPM1, GLUL, KIF20B, TRIB3, CDHR1, ROBO2, TXNIP, CYP26A1, TCIM, GABRG3, PRSS35, RBP3, KLHL35, NMU, HLA-B, LDHA, ABCA4, PVALB, PLTP, CHRNA1, VAMP5, CDH7, GINS2, RBFOX2, P4HB, NETO1, TLCD3B, DUSP4, FAM13A, PCP4L1, MDFI, GTSE1, TTLL4, NXNL2, TUBB6, VMP1, WWTR1, RHOB, GRIA2, TBC1D1, PEX5L, MYL9, LIMD1, TRH, CLMP, CTSV, MNS1, SOCS2, FUCA2, IER3, EFHD1, RAB38, EYS, DAAM1, EZR, BLVRB, DIRAS3, GPRC5A, LEPROTL1, PTPRZ1, SPON2, GPRC5C, MATN2, ELF3, CDKN1C, RAB3IP, TPH1, TPPP3, ANLN, KLHDC8B, CTBS, ZFP36, RAB33A, CCL2, VSTM2B, PCDH10, FBXO2, NHLH2, MGST1, TMEM37, CPLX4, TTYH1, CAMK1D, IRX5, ANKRD33, RRAD, THRB, ENO1, GGH, SPATA17, BICC1, NPW, CDC20, CYB5A, PAX8, NUDT4, WEE1, CALB2, CAV2, ANXA1, RAD51AP1, INPP5K, HSPB8, TRPM3, GJD2, PIK3R1, LHX4, RTBDN, CNTN2, CNMD, TMEM176A, SLC26A7, SLC38A1, BMP4, FRZB, HES4, RARRES1, HOMER2, CFI, KCNH6, ATP1B3, KLF2, B4GALT1, TIPE1, KIF11, PLAAT3, FAM131C, PTP4A3, STMN2, SCRG1, COL9A3, MFAP4, TPT1, GBP2, PKM, RPS27L, HSP90B1, ADM, COL18A1, SPARCL1, POSTN, MT-CO2, PLP1, UTRN, CITED4, PPDPF, SMC4, DAW1, DHRS11, S100A16, AMER2, NEU1, CHRDL1, DPYSL3, CCNA2, NPC2, PROX1, TFPI, TNFAIP8, DNAH9, RGS4, RTN1, PTPN13, SOX11, RDH5, IFIT1, EVA1B, MAFB, SESN3, LRRTM3, CDKN3, MFAP3L, AKAP9, SPINT2, YWHAH, LEFTY2, PLXDC1, GAS2L3, DBF4, CAV1, CBR3, PDGFRA, GOT2, ECE1, COL4A1, CDK18, TULP1, IGFBP2, LSAMP, C1orf54, GAPDH, LSR, FRMD3, FLT1, DDR2, MT1E, DKK1, TUBB2A, PDLIM4, EGFLAM, FAIM, S100A1, SOX8, ANGPTL4, AEBP1, NPY, CADM3, PDE6G, NTRK3, TTK, HMGB3, BEX5, TIMP1, CEBPD, COL5A2, DYNLRB2, IFI44L, BARHL2, LGI4, CRIP2, TPX2, CGNL1, RAB11FIP1, RGR, CXCL2

Column: szab010_suppl_supplementary_table_s7.xlsx-Rods-Unnamed_1
Caption: conditions compared with control was performed, followed by IPA analysis (Supplementary Tables S6 and **S7**)  Click here for additional data file
Genes (6): IGFBP5, NR2E3, ASNS, TTR, PTPRZ1, IFI27

Column: szab010_suppl_supplementary_table_s7.xlsx-Rods-Unnamed_4
Caption: conditions compared with control was performed, followed by IPA analysis (Supplementary Tables S6 and **S7**)  Click here for additional data file
Genes (45): LGALSL, FABP7, HSPH1, SPINK4, RDH12, CRABP1, GPR160, ARL4A, PRCD, GUCA1A, TLE4, PTN, IFI27, MAFB, PDE6G, CNNM1, PTPRZ1, TTN, RGS9, TTR, MAP3K20, ID4, SAMD11, IMPG2, DNAJB1, ZNF503, PEG10, ID1, NEDD4L, WIF1, SYP, RS1, DAPL1, CYB5D2, MROH8, C11orf96, GNGT2, PTGER4, HSPA1A, IGFBP5, VIM, NUPR1, SERTAD1, NR2E3, AANAT

Column: szab010_suppl_supplementary_table_s7.xlsx-Rods-Unnamed_7
Caption: conditions compared with control was performed, followed by IPA analysis (Supplementary Tables S6 and **S7**)  Click here for additional data file
Genes (144): PRCD, SLC12A2, MAK, CDHR1, RDH12, ROM1, CITED2, RGS16, TRH, ID1, TULP1, HSPA6, GPR160, PPP2R2B, MT2A, SPINK4, NME1, TLCD3B, ECHDC2, FAM161A, NRL, MT-CYB, MPP4, NR4A1, DPYSL3, NR2E3, RS1, RGS9, RD3, ANXA5, FAM107A, COTL1, GUCA1A, RCVRN, HSPB1, PTPRZ1, GCHFR, PDC, CRABP1, PLCG2, TPD52, STX3, IGFBP5, ITM2C, ZFP36, NTM, CLUL1, UNC119, IER5L, CENPK, RABL3, MIS18BP1, ABCA4, CXCR4, NCOR2, KCNV2, SAMD11, KCNH6, PRL, PLEKHB1, HSPH1, PRPH2, S100A6, GNB3, EYS, ALDOC, PDLIM1, CSRP2, CNGB1, CRYBG3, MAP2, PCARE, PTH2, FSTL5, ANXA4, CEBPB, LDHA, HSPA1A, GLUL, CABP5, H4C3, RHOB, RTBDN, ELOVL4, WIF1, GADD45G, NEUROD1, IMPG1, PDE6A, RAX2, CSRNP1, GSTP1, NEDD4L, MT1G, ARMC9, GNAT1, FLNC, ARL4D, GNGT1, JUN, MROH8, PKIB, CLU, PROM1, ISOC1, PDE6G, TAFA4, UPP1, DAPL1, XBP1, HSPA1B, ATF3, DNAJB1, GNGT2, GDF15, PDE6H, BHLHE41, PIK3R1, EZR, RP1, SYCE1L, DST, MT1E, KLHL8, CPLX4, SOX11, GUK1, SCD, AIPL1, HTRA1, NUPR1, SLC5A3, ANKRD33B, MATK, IFI27, CDKN2C, TGIF1, SLC16A1, SOD2, ARL4A, SAT1, CHRNA3, PCSK1N, PMAIP1

Column: szab010_suppl_supplementary_table_s7.xlsx-Rods-Unnamed_10
Caption: conditions compared with control was performed, followed by IPA analysis (Supplementary Tables S6 and **S7**)  Click here for additional data file
Genes (15): CNN3, METRN, S100A10, RGS16, GFAP, HES1, SOX2, CRYAB, HES4, DKK3, GNGT1, TRH, LMO4, S100A6, PTGDS

Column: szab010_suppl_supplementary_table_s7.xlsx-Rods-Unnamed_16
Caption: conditions compared with control was performed, followed by IPA analysis (Supplementary Tables S6 and **S7**)  Click here for additional data file
Genes (9): HES4, RP1, PDE6A, PTGDS, HES1, IGFBP2, APOE, GEN1, CLU

Column: szab010_suppl_supplementary_table_s7.xlsx-Cones-Digoxin
Caption: conditions compared with control was performed, followed by IPA analysis (Supplementary Tables S6 and **S7**)  Click here for additional data file
Genes (25): CRABP1, ENO2, FOS, TMSB4X, NRL, PEG10, PAX6, IGFBP5, GADD45B, CDKN1C, LRATD1, TTN, DCT, FABP7, PCP2, GNGT1, ROBO2, TENT5A, STMN2, CCDC141, RORB, ID1, SGK1, CSRP2, GNAT1

Column: szab010_suppl_supplementary_table_s7.xlsx-Cones-Thioridazine
Caption: conditions compared with control was performed, followed by IPA analysis (Supplementary Tables S6 and **S7**)  Click here for additional data file
Genes (42): KRT18, PHGDH, NPVF, SPNS2, CSRP2, CNGB1, GDF15, SPOCK1, PCP4, FOSB, LMO4, TENT5A, COL4A4, VXN, CRYAB, SERPINF1, TRPM1, FSTL5, S100A2, PLIN2, TTR, AQP1, ANKRD33, RGR, CLIC1, PMEL, HSPA6, ARF4, CHST11, ZFP36L1, CYP1B1, LDLR, NRN1, HSPA1A, TUBA1A, STMN2, CORO7, PKM, PPP2R2B, ELN, CTSD, CXCL14

Column: szab010_suppl_supplementary_table_s7.xlsx-Cones-Sildenafil
Caption: conditions compared with control was performed, followed by IPA analysis (Supplementary Tables S6 and **S7**)  Click here for additional data file
Genes (15): PTGDS, SPARCL1, METRN, VIM, GFAP, NRL, CRYAB, HES1, NTM, FABP7, APOE, CD99, MLXIP, TRH, SOX4

Column: szab010_suppl_supplementary_table_s7.xlsx-Cones-Methanol
Caption: conditions compared with control was performed, followed by IPA analysis (Supplementary Tables S6 and **S7**)  Click here for additional data file
Genes (9): VIM, HES1, CLU, CRYAB, TTR, GEN1, PTGDS, TRH, IGFBP2

Column: szab010_suppl_supplementary_table_s7.xlsx-Ganglion_Cells-Ketorolac
Caption: conditions compared with control was performed, followed by IPA analysis (Supplementary Tables S6 and **S7**)  Click here for additional data file
Genes (16): RPRM, NSG1, MEIS2, PEG10, TTC9B, HSPA1A, IGFBP5, FABP7, NNAT, PCP4, SST, TSC22D1, CRMP1, TTR, HSPA6, ZNF804A

Column: szab010_suppl_supplementary_table_s7.xlsx-Ganglion_Cells-Digoxin
Caption: conditions compared with control was performed, followed by IPA analysis (Supplementary Tables S6 and **S7**)  Click here for additional data file
Genes (76): HES1, TLCD3B, APC, MAB21L2, SPINT2, ONECUT2, BBC3, MGARP, ZNF503, TTR, UCHL1, PCBP4, PARD3, SPOCK1, VIM, ZNF804A, BTG2, BHLHE22, HMGCS1, ZNF385D, ASAH1, CSRP2, GPM6B, PRDM13, TUBA1A, GRIA4, NNAT, PDE6H, PCP4, LMO4, CHGB, NOVA1, SH3BGRL3, DLK1, SOX9, UGCG, H1-0, CD24, DCBLD2, SYT4, LCA5, NTM, APOC1, EGLN3, DCX, MAP1B, PCDH10, RPRM, DAAM1, LRRC75A, RAB3B, PDGFRA, SQSTM1, AMER2, PCLO, LHX9, IDI1, SERPINI1, HSP90B1, SST, BARHL2, LUZP2, MAF, NRP1, ZFHX3, RCVRN, ID2, SNCA, TSC22D1, PLXNA2, SGK1, HSPH1, PLCG2, MEIS2, RORB, ROBO3

Column: szab010_suppl_supplementary_table_s7.xlsx-Ganglion_Cells-Thioridazine
Caption: conditions compared with control was performed, followed by IPA analysis (Supplementary Tables S6 and **S7**)  Click here for additional data file
Genes (64): NNAT, LCA5, VIM, FABP5, TMEM132A, IER5L, DNER, HSPA1B, ID1, TLCD3B, IER3, S100A6, C11orf96, SST, LMNA, MAP3K20, SDF2L1, CRYAB, DAPL1, RCVRN, HES1, RPRM, PDE6H, SYT4, TBX3, SPOCK1, FBXW7, NEFL, BARHL2, BHLHE22, GPI, PCDH17, HSPA1A, GSTO1, TFAP2A, KLF6, PTH2, MAP2, OLFM3, MT1X, MT1G, MGARP, MT2A, ZNF385D, MEIS2, PCDH10, ID3, SPINT2, PROX1, LMO4, EGR1, PCP4, KLHL5, LHX9, DNAJB1, NTM, LRRN3, CPLX3, MT1E, PCDH7, MAPT, MT1F, PARD3, PDGFRA

Column: szab010_suppl_supplementary_table_s7.xlsx-Ganglion_Cells-Sildenafil
Caption: conditions compared with control was performed, followed by IPA analysis (Supplementary Tables S6 and **S7**)  Click here for additional data file
Genes (21): PCP4, OLFM3, PCDH10, MEIS2, LMO4, CD9, SST, DNER, TFAP2A, ZNF804A, NTM, MGARP, RPRM, LHX9, APOE, SYT4, S100A10, RGS16, ZNF385D, CRYAB, HES6

Column: szab010_suppl_supplementary_table_s7.xlsx-Ganglion_Cells-Ethanol
Caption: conditions compared with control was performed, followed by IPA analysis (Supplementary Tables S6 and **S7**)  Click here for additional data file
Genes (9): NFIB, ZNF804A, NFIX, SYT4, MGARP, PARD3, ARL4A, SST, SCG2

Column: szab010_suppl_supplementary_table_s7.xlsx-Ganglion_Cells-Methanol
Caption: conditions compared with control was performed, followed by IPA analysis (Supplementary Tables S6 and **S7**)  Click here for additional data file
Genes (5): SST, GEN1, NFIB, ARL4D, ID4

Column: szab010_suppl_supplementary_table_s7.xlsx-Astrocytes-Ketorolac
Caption: conditions compared with control was performed, followed by IPA analysis (Supplementary Tables S6 and **S7**)  Click here for additional data file
Genes (93): CFAP144, NTRK2, IGFBP5, P4HA1, ATP1B1, CCND1, SOX4, BHLHE41, CYBA, TNFRSF11B, HSP90B1, HSPA6, HOXB8, CCDC146, PLCG2, IGFBP7, SPARCL1, EZR, TPBG, SLC5A3, CIMAP3, SOCS3, HOXB7, ARF4, PCBP4, COXFA4L2, SYT1, ID4, MEIS2, CETN2, HOXB5, MRPS6, APOE, SPMIP6, PAMR1, XBP1, AKAP12, CD24, RSPH1, HOXB4, TTR, BTBD8, SFRP2, WLS, PLTP, EVA1B, UNC119, LIX1, PIERCE1, CFAP210, SKAP2, KISS1R, NMB, MORN5, MAP1B, MGST1, NRN1, RPGR, PPP1R1B, GMPR, EFNB3, GGH, PDLIM3, SCG3, AMER2, CD99, AQP1, LY6H, CFAP90, JUNB, CLDN5, ITM2C, CAPS, NRL, TPPP3, SDC2, IGFBP2, HSPA1A, DYNLT5, SOX2, CFAP276, PPIL6, CNN3, MAFB, CRYAB, RFX4, KIF9, RAX, MAL, NFIA, MLF1, MSX1, CFAP126

Column: szab010_suppl_supplementary_table_s7.xlsx-Astrocytes-Digoxin
Caption: conditions compared with control was performed, followed by IPA analysis (Supplementary Tables S6 and **S7**)  Click here for additional data file
Genes (114): HSPA1A, NLRP1, KIF9, DHRS3, CETN2, GUCA1A, PAX6, MAFB, HSPA6, GPC3, RGS16, AIPL1, PMP22, GLIS3, WLS, EZR, CLU, AQP1, SPARC, ID4, BAALC, HSF4, APOC1, MGST1, LY6H, GNB3, PDLIM3, SERPINI1, RFX4, HOXB5, LRRIQ1, CFAP144, WNT2B, SELENOM, RSPH1, RCAN1, HOXB8, MRPS6, HOXB4, ID3, MAF, FJX1, MROH8, DST, PIERCE1, GFAP, SLC1A3, ASAH1, MSX1, GMPR, CLDN5, CIMAP3, FXYD1, CYSTM1, MORN5, PDE6H, CD24, CFAP210, CFAP276, PPP1R1B, TNFRSF11B, RGS9, TTR, SKAP2, ATP1A1, ITM2B, HOXB9, RBP1, RGMA, PPP2R2B, FAM181B, DCT, EVA1B, PPIL6, APOE, EFNB3, CNN3, LIX1, PLTP, ZFP36, PAMR1, SPARCL1, BHLHE41, AGT, RPGR, CAPS, CFAP90, BASP1, MLF1, ELP6, SOX2, ITM2C, COL1A1, CFAP126, TAGLN3, SLC5A3, GOLIM4, TPBG, ZNF503, IGFBP7, DYNLT5, PCDH10, DRC1, CCDC146, APC, HOXB7, MEIS2, PCP4, NRL, ATP1B1, NFIA, CHCHD10, RCVRN, SPMIP6

Column: szab010_suppl_supplementary_table_s7.xlsx-Astrocytes-Thioridazine
Caption: conditions compared with control was performed, followed by IPA analysis (Supplementary Tables S6 and **S7**)  Click here for additional data file
Genes (100): CRYAB, KIF9, CAPS, IL11, HMGCS1, SERPINE1, NOL3, TCIM, MRPS6, RND3, GAP43, GUCA1A, ANXA1, DKK1, COL1A1, CLDN5, NFKBIA, FRZB, CFAP90, CCN1, VGF, IRF1, TRH, PDE6H, TXNIP, SQSTM1, NRN1, HES4, KISS1R, GEM, MLF1, S100A6, HSPA1A, LAMP5, MAL, CALCB, CFAP126, IER5L, SCG2, MGST1, NDRG1, MT2A, NR4A1, PPP1R1B, GGH, IER3, S100A1, CEBPD, FLNC, ARC, RORB, HMOX1, PHLDA2, CIMAP3, CFAP144, PTH2, HSPA6, PHLDA1, GDF15, MORN5, GADD45B, ZIC1, INHBA, ATF5, SLC3A2, CCDC146, MYC, FABP5, SST, ATF3, GAS6, COXFA4L2, TFPI2, PAPPA2, TPPP3, SPMIP6, CETN2, SYT1, HKDC1, CCN2, DNAJB1, OBSL1, RSPH1, METRN, CXCL3, CXCL2, RGS4, AQP1, FOSL2, CFAP276, CD24, RCVRN, CCL2, C11orf96, NTRK2, NPVF, DCBLD2, SLC1A3, HSPA1B, PLAU

Column: szab010_suppl_supplementary_table_s7.xlsx-Astrocytes-Sildenafil
Caption: conditions compared with control was performed, followed by IPA analysis (Supplementary Tables S6 and **S7**)  Click here for additional data file
Genes (171): SYP, GNGT2, SPARCL1, VEGFA, CRABP1, NRN1, VWA1, PAMR1, JUNB, MCUB, HOXB6, XBP1, CADPS, IMPG2, PTP4A3, SLC5A3, RAX, ARR3, COXFA4L2, CFAP90, NTM, ABCA4, RORB, RBP3, PTN, HSPA5, MGST1, LY6H, PTGDS, NDRG1, CD99, HOXB4, CAPS, MAL, CLDN5, DAPL1, RAX2, TPPP3, PPIL6, MRPS6, P4HA1, ATP1A2, ID2, SERPINF1, PHLDA1, GAP43, RSPH1, AMER2, CFAP210, ANGPTL4, MORN5, PTH2, PDE6G, CRYM, ATF5, TRPM3, SNX10, ZFP36L2, TF, HLA-B, AKAP12, FN1, BEX1, CETN2, HOXB8, TRH, CFAP126, CXCR4, CHPF, SFRP2, PDC, CA2, CABP5, CRYBG3, SEZ6L2, HSP90B1, IGFBP2, PIK3R1, FJX1, PLCG2, CFAP276, WLS, RIMS2, CDIP1, LAMP5, ARL4A, TLCD3B, KIF9, PDE6H, CDHR1, TTR, ADM, PAX6, APOC1, GPX3, PTPN13, SOX2, CFAP144, VSX2, CIMAP3, STX3, RDH10, ID4, BHLHE41, TULP1, MSX1, FSTL5, IGFBP5, H1-2, LBH, ANK3, TNFRSF11B, CYBA, PLTP, ID3, NR2E3, RFX4, AIPL1, TPBG, OTX2, MLF1, ZIC1, NRL, QDPR, KISS1R, DST, NOL3, PRPH2, EGR1, CD24, HILPDA, CNGB1, NES, RTBDN, NTRK2, DYNLT5, PCBP4, RLBP1, SKAP2, SAMD11, UQCC2, VIM, STMN2, RCVRN, APOE, GAS6, NEUROD4, GNB3, SPMIP6, ATP1B1, NR2F1, UNC119, ROM1, HOXB9, MAP1B, GGH, LAPTM4A, AQP1, FABP7, SCG3, EYS, FOS, LMO4, SLC3A2, SYT1, PPP1R1B, BST2, CRX, HOXB5, KCNV2, AKAP9

Column: szab010_suppl_supplementary_table_s7.xlsx-Astrocytes-Ethanol
Caption: conditions compared with control was performed, followed by IPA analysis (Supplementary Tables S6 and **S7**)  Click here for additional data file
Genes (9): AQP1, SPMIP6, SERPINI1, FABP5, PLCG2, CD24, CRYAB, CST3, SST

Column: szab010_suppl_supplementary_table_s7.xlsx-Astrocytes-Methanol
Caption: conditions compared with control was performed, followed by IPA analysis (Supplementary Tables S6 and **S7**)  Click here for additional data file
Genes (47): UNC119, PDE6H, QDPR, MT2A, DAPL1, CRYM, AQP4, ROM1, SLC5A3, RDH10, RAX, MT1X, CIMAP3, CETN2, SCG3, ATP1B1, WLS, MT1G, SPMIP6, SEZ6L2, CST3, TF, MRPS6, PCBP4, HOXB8, SYT1, RLBP1, MORN5, CD24, MLF1, ARR3, GUCA1A, CAPS, CFAP126, MGST1, GNB3, CFAP90, TPBG, NTM, PLCG2, CRYAB, SFRP2, MEIS2, TTR, CRABP1, NRL, KIF9

Column: szab010_suppl_supplementary_table_s7.xlsx-Muller_Glia_Cells-Digoxin
Caption: conditions compared with control was performed, followed by IPA analysis (Supplementary Tables S6 and **S7**)  Click here for additional data file
Genes (27): NRL, MGP, EPCAM, SPARCL1, APOE, FRZB, KRT18, AOC2, PAX2, AP4M1, GNB3, PRSS35, FXYD2, RCVRN, LDHA, IGFBP7, SRPRB, LGALS3, ELP6, RGS16, PCDH9, CLEC18B, MROH8, SFRP2, SELENOP, TTR, IER3

Column: szab010_suppl_supplementary_table_s7.xlsx-Muller_Glia_Cells-Thioridazine
Caption: conditions compared with control was performed, followed by IPA analysis (Supplementary Tables S6 and **S7**)  Click here for additional data file
Genes (155): DDIT4, FABP7, SLIT2, DNER, CLDN4, PLIN2, SFRP2, SOD2, FXYD1, ATP1A2, MT1G, HSPA6, WIF1, SOX8, NRL, IGFBP3, PPP1R1A, KDR, CDC42EP4, INHBA, GDF15, CYB5A, EDNRB, NMB, KLF6, CXCL2, FRZB, SCG2, HSPB1, DAPL1, HSPA1B, S100A2, ANGPTL1, RND3, SELENOP, HSPA5, BEX1, SPP1, LGALS1, SYT1, TIMP1, TF, CHGA, CA2, PDC, SERPINE2, NFKBIA, NLRP1, NTM, COL18A1, SPARCL1, MT2A, ATF5, SRPRB, TTR, TFPI2, LGI4, DKK3, METRN, PRSS35, RGS4, CRYM, S100A11, KLHL8, CRABP1, CALCB, CD24, PLP1, RLBP1, VSX2, TAGLN, TPM1, HES1, IL11, TSC22D1, RCAN1, CLU, HLA-A, FLNC, RGS16, SOX2, HERPUD1, GPX3, THY1, GPM6B, NDP, CCL2, COL9A3, MGST1, VIM, DNAJB1, GAD2, CCN1, ELF3, NKAIN4, NFIB, TCF4, FZD5, CRYAB, KRT8, BST2, C11orf96, DKK1, ANXA1, RDH10, SLC1A3, CXCL3, GADD45A, CCN2, FXYD2, PRSS23, S100A10, GEM, DIPK1C, IER3, HMOX1, TUBB2B, TPBG, VGF, IGFBP7, TIMP3, PAX2, AGL, PEG10, GPC3, COL4A1, RHOC, IRF1, CKB, MAP1B, SST, COL2A1, CSRP2, PTN, TUBA1A, TRH, ESPN, RCVRN, RTN4, S100A6, MYO10, SDF2L1, PDE6H, TM7SF2, NEFM, CEBPD, PLAU, QDPR, TTYH1, NUPR1, RAX, UPP1, DDIT3, SERPINE1, DYNC1I1
